Gene lists read by software from the paper's tables and supplementary files (Rummagene). Names were converted to human gene symbols, whatever the organism studied; row order is not kept.

Genes (8): VEGFA PDPK1 ILK ANGPTL4 CPT2 PLIN2 PDK4 PTEN
Column: v1.xml-Table_3-Reference

Paper: PMC3237866
